Paper: PMC11471001
Gene lists read by software from the paper's tables and supplementary files (Rummagene). Names were converted to human gene symbols, whatever the organism studied; row order is not kept.

Column: MCO2-5-e748-s002.xlsx-Table_S4_3_2-Table_S4_Inflammatory_genes_and_cytokine_score_related_to_Figure_2_Figures_S3-5
Genes (201): TNFAIP6, CXCL11, CCL24, TNFSF14, ACVR1B, PVR, TLR1, IL10RA, NMI, ATP2A2, BST2, TNFSF15, CCL5, TNFSF10, SLC7A2, IFNGR2, SEMA4D, NAMPT, F3, SLC31A2, C5AR1, IL1B, ICOSLG, SCARF1, KCNA3, KCNJ2, RIPK2, CCL20, MMP14, IL15RA, STAB1, MSR1, IRF1, RELA, TNFRSF9, CD14, TAPBP, SLC4A4, PLAUR, OSM, HIF1A, NOD2, CCR7, RGS16, KLF6, LCP2, DCBLD2, LPAR1, IRF7, NPFFR2, SELENOS, CXCR6, IL18R1, ATP2C1, NMUR1, IFNAR1, ADORA2B, CSF3R, CD69, PTAFR, IFITM1, BDKRB1, P2RX4, MEFV, IL18, IL6, IRAK2, RNF144B, LDLR, EBI3, IL15, P2RX7, EDN1, AQP9, ITGB8, EREG, LIF, TACR1, FZD5, CYBB, AXL, GCH1, HBEGF, KIF1B, CLEC5A, CXCL6, OLR1, PSEN1, RAF1, SELL, PIK3R5, APLNR, ATP2B1, LYN, RTP4, ICAM1, CSF1, PCDH7, FFAR2, ADRM1, SLC11A2, GP1BA, MYC, GABBR1, ABCA1, ADM, NFKBIA, CXCL9, CX3CL1, TIMP1, TNFSF9, HPN, TLR2, SRI, FPR1, LAMP3, CXCL8, BEST1, PDE4B, CCL17, VIP, PTGIR, BTG2, ITGB3, CCL22, CCRL2, ADGRE1, MET, SERPINE1, CD40, ACVR2A, SGMS2, NDP, ROS1, CMKLR1, TPBG, CD55, SLC28A2, OPRK1, GNAI3, TLR3, NLRP3, LY6E, SPHK1, SELE, RASGRP1, OSMR, CD48, EMP3, IL1R1, IL12B, CHST2, PTGER4, CCL2, IL2RB, SCN1B, ICAM4, HAS2, P2RY2, IL1A, PDPN, KCNMB2, IL18RAP, HRH1, TNFRSF1B, MARCO, C3AR1, SLC1A2, LCK, CALCRL, MEP1A, CD82, PROK2, RGS1, CSF3, CD70, MXD1, IL10, GPC3, GPR132, GPR183, NFKB1, ABI1, IL4R, SLC31A1, SLAMF1, IL7R, LTA, EIF2AK2, CDKN1A, CXCL10, AHR, SLC7A1, TACR3, RHOG, INHBA, ITGA5, PTPRE, CCL7, PTGER2, GNA15

Column: MCO2-5-e748-s002.xlsx-Table_S4_3_2-Unnamed_1
Genes (142): CERS1, FGF13, CXCL6, CCL20, IL6, IL33, CSF3, FGF11, TNFSF9, HGF, LTA, CXCL12, MIF, LIF, SCYL2, IL23R, GDF11, CXCL5, GH1, IGF1, IFNL1, TGFB3, FGF19, INHBA, IL12A, CXCL1, TGFB2, TNF, CCL23, EBI3, PDGFA, IL1A, SCYL1, TNFSF14, GDF7, IFNA1, CCL5, TNFSF10, IL5, TNFSF11, TSLP, IL26, VEGFC, IL22, VEGFB, HBEGF, CCL19, PPBP, CCL17, BMP6, CCL16, CCL28, CXCL9, CCL3L1, CCL3, FGF18, TNFSF13B, CD70, IL13, CLCF1, XCL2, CCL7, IL4, IL12RB1, IL24, CCL8, TXLNA, IL1RN, CCL4, FGF22, CSF2, XCL1, FGF9, TNFSF12, GDF10, TNFSF13, CXCL16, IL2, IL1B, GDF9, SPP1, IL27, TNFSF8, EDA, IFNA2, CCL11, CCL4L2, IL12RB2, IL23A, CXCL11, BMP7, IL18R1, IL15, BMP3, CXCL3, IL17C, SCYL3, BMP8B, TNFSF4, GDF15, TGFA, CSF1, CCL25, IFNB1, IL2RA, INHBE, TAFA1, IL10, FGF23, PDGFC, IL32, VEGFA, AMH, IFNW1, PDGFD, CXCL2, IL21, IL16, TGFB1, CD40LG, IL20, PF4V1, IL18, FGF7, CXCL10, IFNG, LTB, CCL2, TPO, CCL22, OSM, CXCL8, BMP4, CCL27, IL7, TAFA2, PF4, CCL18, TSC1, FGF2, PDGFB, FASLG
